Paper: PMC7571319
Gene lists read by software from the paper's tables and supplementary files (Rummagene). Names were converted to human gene symbols, whatever the organism studied; row order is not kept.

Column: etm-20-06-09292.nxml--Unnamed_2
Caption: 39 upregulated and 89 downregulated circRNAs. The top 20 aberrant circRNAs are listed in **Table II**  circRNAs differentially expressed following ultraviolet A treatmentGene symbolMYBL2TATDN3SMARCC1BRD9CNN2ZC3HC1METTL15EXTL3NUP107B2MCEMIPBCAR3NDUFA10CCL24PTPRFMLLT1SAP130BCRZFHX4
Genes (19): MLLT1 METTL15 NDUFA10 TATDN3 CNN2 BCR CCL24 EXTL3 SMARCC1 SAP130 PTPRF B2M CEMIP ZFHX4 BRD9 NUP107 BCAR3 ZC3HC1 MYBL2
